Gene lists read by software from the paper's tables and supplementary files (Rummagene). Names were converted to human gene symbols, whatever the organism studied; row order is not kept.

Genes (49): SERPINH1, IFITM3, ISYNA1, LTBP4, FADS1, RASAL1, ACSF2, PLEKHG2, PYCR1, MYO15B, CD37, PCCA, DEFA1B, ZDHHC8, APOBEC3B, FXR2, IGF2BP2, DEFA1, MIER2, SOCS2, DEFA4, NT5C3B, SORBS3, DEFA3, CTNNA1, IFITM1, AKR1B1, SAT2, COL17A1, CKB, ACOT2, ACAA2, HK1, PCK2, FADS2, SLPI, MEF2C, CLEC5A, SULT1A1, PIM1, H2AJ, ANO7, GAMT, SPINDOC, LGALS1, APOC1, KANK2, FADS3, HSPB1
Column: 41467_2021_27329_MOESM8_ESM.xlsx-FIG_5f-Unnamed_0

Genes (40): RPS6, FOXO3, EIF4E, PRKAA1, IGF1R, BRAF, PIK3CG, MTOR, TSC2, AKT1S1, RICTOR, PRKCD, MAPK1, RHEB, PTEN, PRKCA, RAF1, PIK3CB, AKT1, TSC1, AKT2, PRKCB, PDK1, EIF4EBP1, RPS6KA1, MAPKAP1, PTPN11, IRS1, PIK3CD, MAPK3, RPTOR, RPS6KB1, NRAS, MLST8, PIK3CA, AKT3, MAP2K1, PIK3R1, GSK3A, GSK3B
Column: 41467_2021_27329_MOESM8_ESM.xlsx-Supplementary_FIG_7a-i-7d; 41467_2021_27329_MOESM8_ESM.xlsx-Supplementary_FIG_7a-i-Unnamed_14

Paper: PMC8671470
